Gene lists read by software from the paper's tables and supplementary files (Rummagene). Names were converted to human gene symbols, whatever the organism studied; row order is not kept.

Genes (16): AP3B2, CNTN6, CYP4F3, EBPL, EPHA5, ITPA, KYAT3, MAN2A2, MTHFR, NAPRT, OCA2, PPM1F, PRNP, SCAPER, SMN2, THEM4
Column: v1.xml-Table_4-Unnamed_0

Genes (7): CYP2D6, GAD1, HLA-DRB1, ITPA, MC4R, NAPRT, TNF
Column: v1.xml-Table_4-Gene

Paper: PMC12253491
